Paper: PMC11368688 (part 13 of 34)
Source: Rummagene, which extracts columns of genes from supplementary tables. Genes are given as human symbols even where the study used another organism, and not in the table's order.

Column: mmc3.xlsx-RPE_biological_process-Unnamed_910
Genes (32): AEBP1 ANXA2 BLVRA CAPZA1 CEBPB CXADR DAB2IP DDAH1 DHX30 DHX9 HSPB8 MAOB MMP14 MOCS1 MT-ND4 MTA1 MYO7A PADI2 PLRG1 PPP1CA PPP1R10 PPP2CB PPP2R1A PTBP1 RFC4 RPL7 S100A11 SFPQ SPINT1 TBL1XR1 TCP1 TNFRSF14

Column: mmc3.xlsx-RPE_biological_process-Unnamed_911
Genes (32): ADD3 ANXA1 APP ATP13A1 C1orf35 CHD4 COL4A1 CTR9 EIF4A2 ERMP1 GBA2 GPX1 HNRNPM KRT17 KRT77 PAF1 PCBP1 PDK1 PPA1 PPM1B PRPF40A RPL30 SHMT1 SHMT2 SSB SULF1 SUPT4H1 SYP TAP1 THY1 TIPRL TMED7

Column: mmc3.xlsx-RPE_biological_process-Unnamed_912
Genes (32): ANXA6 APRT BRD4 CA2 CTNNBL1 DDR2 ERGIC3 EXOSC10 FBN1 FERMT2 GANAB GPD2 HLA-C HNRNPL HSP90AA1 KDM3B NIPBL PLXNB2 PNPO PTBP1 RAP2B RFC5 RHOB RPL31 SDCBP SERPINA3 SFPQ SMPD4 UBE2V2 UCHL1 YARS1 YWHAG

Column: mmc3.xlsx-RPE_biological_process-Unnamed_913
Genes (32): ACO1 AKR1B1 ANXA1 AP1B1 AP1M1 APP ATP6AP2 ATP6V1C2 CCN2 CPD DCTN2 EPB41L3 ERLIN1 FXR1 HDAC1 HIP1 HNRNPA2B1 MAOA NDUFS3 NME1-NME2 NMNAT1 PKM PLOD2 PPIH QKI SCRIB SGTA SMCHD1 SRSF7 SSB THBS1 UBR5

Column: mmc3.xlsx-RPE_biological_process-Unnamed_914
Genes (32): ASH2L ASPSCR1 CAPG CCDC47 CDC37 DPYSL2 DPYSL3 FN1 GNAQ HDGF HNRNPU IDH1 KRT19 LONP2 MBD3 NDUFAF1 NME1 NUP160 PPM1A PPP1CA RAD23B RNH1 RPL31 SCAI SF1 SFPQ SRM STMN1 SYNE2 TSPAN8 TUBB3 VPS54

Column: mmc3.xlsx-RPE_biological_process-Unnamed_915
Genes (31): ADAM10 AP2A1 CDH3 DDX5 EIF4A2 FXR1 GMFB GPR180 GSK3A HCFC1 MAOB MRAS NPEPPS NUP205 PARP1 PDCD6IP PICALM PRELP PTPN11 PTPRK PUF60 RAB5A RANBP2 RBM4 RCOR3 RPTOR RTN4 SETD3 SRC SYT17 UQCRQ

Column: mmc3.xlsx-RPE_biological_process-Unnamed_916
Genes (31): ABCA2 AGK AMFR CELF1 CTNNAL1 DUSP3 GDPD5 GMFB GNAQ GPC1 HNRNPAB INPP5K KDM3B KRT2 LIG3 MBD3 PAWR PBXIP1 PCNA PEF1 PLXNA1 PREB RABL3 SLC3A2 SUMF2 TFPI2 TGFB2 THY1 U2AF2 UAP1L1 XRCC6

Column: mmc3.xlsx-RPE_biological_process-Unnamed_917
Genes (32): ADAR AGRN ALDOC ARID1A ARL3 ATAD3A ATP6V1A CCT8 CREB1 CSRP2 CTNNB1 CYB5R2 EIF2B1 FLRT3 G6PD GLUL INPP5K NAMPT NCCRP1 NFS1 NOG NUP214 PIP PPT1 PSMF1 SLC17A5 SLC30A1 SMCHD1 TES TUBB4A UCHL1 WTAP

Column: mmc3.xlsx-RPE_biological_process-Unnamed_918
Genes (32): APP ARID1B ATP6V1H CDC73 CSTB CTBP2 DLG3 DSP EEF2 ENO2 FOXK1 GAP43 GATAD2B IQGAP2 MAN2B1 MANBA MAOB MTDH NID1 NUP43 PCNA PDLIM7 PPM1A SCAF4 SERPINA1 TALDO1 TARS1 TPM1 TRA2B WASL WBP11 WDR5

Column: mmc3.xlsx-RPE_biological_process-Unnamed_919
Genes (32): ADD3 ALDH3A2 ANP32A AP2A1 APRT CDC42EP4 CNP CSPG4 DBN1 EPHB2 GOLGA2 IMPDH2 LIPG MAB21L1 MAN2B2 MMP14 MYO1C PCYOX1L PDPR PLOD3 PRNP PYCR2 RBM10 RBM17 S100A7 SETD3 TSPAN14 UTRN WFS1 YWHAE ZC3H11A ZC3HC1

Column: mmc3.xlsx-RPE_biological_process-Unnamed_920
Genes (32): ANXA2 APPL1 ASPH AZGP1 CACYBP CAMSAP3 CTSC CUL3 EGFR EPB41L2 H1-10 HBA1 HNRNPD HVCN1 IDH1 IK JUP KIRREL1 KRT17 KRT6A LONP2 NUP133 P2RX4 PAWR PCNA PLGRKT PPM1G RING1 RPL37A S100A9 WDR5 ZCCHC8

Column: mmc3.xlsx-RPE_biological_process-Unnamed_921
Genes (32): AGRN AP2M1 ATAD1 ATP6V1B2 CHERP COG6 DDR2 EDC4 FHL1 GOLGA4 GPX4 H1-5 HCFC1 HNRNPLL HSPG2 KPNB1 NDUFA5 NOG NUP205 PAK1IP1 PARK7 PDIA5 PRKDC PRPF19 RBBP5 RHOBTB3 SERINC1 TAX1BP3 TFRC TIAL1 UBE2K XRCC6

Column: mmc3.xlsx-RPE_biological_process-Unnamed_922
Genes (32): AP2A1 BAX CACNA2D1 CAV1 CCN2 CNTNAP1 CTBP1 CUX1 EFTUD2 EMILIN1 ERLIN2 FOXK1 GFM1 HTATSF1 IPO7 MAGI2 MAN2A1 MCCC2 NCBP1 NUP214 PDHX PFAS PFN1 POLDIP3 PRNP PTP4A3 SART1 SCAF4 SMC1A SYNPO UFL1 VAPB

Column: mmc3.xlsx-RPE_biological_process-Unnamed_923
Genes (32): ABHD14B AHNAK2 ASPH ATP2B2 ATP6V0A1 CAMK2D CCDC47 CELF2 CRKL DBNL DKC1 HLA-B IGF2R KHDRBS1 KRT6A MRTO4 MTA1 NAE1 NCSTN PIP PLIN2 PPA2 PSMC5 PTPRA RBM10 SART3 STRAP UFC1 VPS13C ZDHHC5 ZNF207 ZYX

Column: mmc3.xlsx-RPE_biological_process-Unnamed_924
Genes (32): ACSL4 ANXA6 BNC2 CAPN2 CSTB DCAF1 DDX5 DSG2 EMILIN1 H1-10 HMGA1 IGSF8 KIRREL1 KPNB1 LIN7C LTA4H NSFL1C NUP93 OTUB1 PADI2 PDS5B PPP2R1A PRELP PRKCD RAB10 RAB5B RHOBTB3 SCRIB SHMT2 SLK TFRC ZMYND8

Column: mmc3.xlsx-RPE_biological_process-Unnamed_925
Genes (32): ABCA2 ADD1 ATP6AP1 BAX BSG CAVIN1 CCAR2 CUX1 DUSP3 FN1 FRZB GPM6A H1-5 HNRNPM MAOA MTAP MYH10 NAPRT NUP107 PAK2 PALS1 POGLUT2 PPP3CB PPT1 PTK7 PTPRD PTPRK RRP12 SCRN2 SERPINB9 SRSF10 XRCC6

Column: mmc3.xlsx-RPE_biological_process-Unnamed_926
Genes (31): ALDH5A1 ALDOC AMFR ANK2 ANXA1 ASH2L CCT5 CTNNB1 EPHB3 HSP90AA1 IL33 KRR1 KRT2 MACF1 MSN NES P2RX4 PARK7 PDGFRB POGLUT1 PTPRA RANBP1 RBM15 RPL18 SMARCA4 TFAM TMEM175 TTC7A WARS1 WDR24 WDR33

Column: mmc3.xlsx-RPE_biological_process-Unnamed_927
Genes (32): ALYREF ANK3 CTBP1 DYNLRB1 EXOSC10 FBN1 FLNA GAPDH GATAD2A HK1 IK LOXL1 MAGT1 MANBA MOSPD2 MYBBP1A NAXE NDUFA6 NUP54 PFKM PTP4A3 PTPN11 RBM14 RBM47 RNASEK RNPEP SF3B1 SIN3A SYT17 TFRC TOLLIP ZFPL1

Column: mmc3.xlsx-RPE_biological_process-Unnamed_928
Genes (30): ALDH3A2 ALDH6A1 BCKDK BSCL2 CALML4 CBX3 CLU COL18A1 CTBP2 DDX41 FAF2 GBP1 IGFBP7 IPO9 MAP4 MTA1 NCSTN PBXIP1 PIP PTN RPL6 SERPINB9 SFPQ SLC2A13 SRSF7 TOP2B USP5 WFS1 XRN2 YWHAQ

Column: mmc3.xlsx-RPE_biological_process-Unnamed_929
Genes (32): ABI2 ADAR ALDOA ATP13A1 BAG2 CAPN2 CMAS CSPG4 CTSC CUX1 DCTN1 DHCR7 DVL3 EIF3B ERH HIP1 HNRNPA1 IGF2BP2 LTBP2 MACROH2A1 NDUFC2 NFIC NUDT5 PFKP PPP1CA RFC1 RPL21 SCARB2 SHMT2 TCOF1 TMED4 VMA12

Column: mmc3.xlsx-RPE_biological_process-Unnamed_930
Genes (32): ACTL6A ANXA2 AZGP1 BAIAP2 CD9 EIF4A2 ERBIN ERGIC3 FLNB FUBP1 GATAD2A GLDC GPI HNRNPC HNRNPD HSP90AA1 MT-ND4 NME1 NUP35 PALM PRPF19 RRBP1 S100A6 SLC12A7 SLMAP SRSF9 SULT1A1 TBCD TMED2 TP53BP1 UBE2Z VPS26B

Column: mmc3.xlsx-RPE_biological_process-Unnamed_931
Genes (32): ADH5 AP1B1 AP2M1 CBX3 CKAP4 COL4A2 ELOB ERO1A GPX4 GRPEL1 IGF2BP2 IL33 ILF2 IWS1 KDM3B KRT18 MATR3 MTREX NXN POLDIP3 PRDX6 PRKDC PSMA7 RPL30 S100A7 SLC25A4 SORBS2 SRSF5 TFAM TMED7 TMEM109 USP9X

Column: mmc3.xlsx-RPE_biological_process-Unnamed_932
Genes (32): ANXA5 BAX BIN1 BSCL2 CAMK2B CD9 COTL1 CRKL DCTN2 GMPR2 GSPT1 HARS2 HIP1 HSD17B4 IGFBP7 KHDRBS1 MTOR NUP160 PARP4 PDLIM7 PGAM1 PKP4 QKI S100A9 SARNP SMCHD1 SPINT1 SYNE2 TCIRG1 TJP1 UBR5 YBX3

Column: mmc3.xlsx-RPE_biological_process-Unnamed_933
Genes (32): AK5 AP2A1 CCT3 CD46 CD47 CUL1 CYRIB EDIL3 EXOSC6 FLG ILF2 LIG3 LNPEP LTA4H MACROH2A1 MLYCD MYEF2 NCCRP1 NIPBL NXN PIK3C2A PLS3 PSME1 RAVER1 RBM15B RTN4 SMARCA1 SOD3 STXBP2 UBE2Z XRCC5 YWHAZ

Column: mmc3.xlsx-RPE_biological_process-Unnamed_934
Genes (32): ADNP AGL CTR9 DYNLL1 FN1 FSCN1 GAPDH GFUS GJA1 GOLGA4 GTF2I HDAC2 HTRA1 INPP5K KRT18 MAD2L1 MTOR MTX3 NDUFS4 NUP155 PAK2 PCNA PLD1 PLPP3 PPM1A PRPF6 PSMF1 SARNP SLC12A2 SLC26A11 SNRNP200 XRCC6

Column: mmc3.xlsx-RPE_biological_process-Unnamed_935
Genes (32): ABCE1 AP2A2 ASPH CD9 CRYAB CTR9 DHCR24 GNAI1 GPAA1 GUK1 HMGA1 IGF2R ILK MAP1B MTDH NCSTN NDUFA9 NME1-NME2 NUBP1 NUP214 PALLD PLXND1 PRPF8 PSMF1 QKI RAB2A RAB35 RHBDD1 SEC63 SERPINA1 SF3B6 TOLLIP

Column: mmc3.xlsx-RPE_biological_process-Unnamed_936
Genes (32): AFDN ASRGL1 ATAD1 ATP6V1H CAPN2 CD47 CDC5L CPNE1 CPSF6 DAGLB DPYSL3 DSP EIF4G2 ERBIN GOLGA2 HNRNPU LRRN1 MAPK3 MOGS MTDH NDUFS4 NOS1AP PAFAH1B1 PICALM PSME1 RPL26 RTN4IP1 SCRIB SRPRA SRSF9 TGFB2 WARS1

Column: mmc3.xlsx-RPE_biological_process-Unnamed_937
Genes (31): ABCA2 ABCA7 AGK ANK2 ATAD1 CAMSAP3 CAP2 CAV1 CLU DDX42 ERMN FABP5 FECH GYS1 HNRNPF HSP90AB1 IGFBP5 MYO1C NUP35 PARP1 PAWR PLXNA1 PTPRA RANBP2 RNH1 SLC30A1 SMARCC2 TCERG1 UFL1 WDR1 XRCC5

Column: mmc3.xlsx-RPE_biological_process-Unnamed_938
Genes (31): CAMK2D CARS1 CAV1 CDC50A CNN2 COL1A2 CTNNB1 CYB5R1 EXOSC2 EXOSC4 FXR1 G6PD GGCX GPS1 HDAC2 IGF2R IWS1 NAPRT NOG NPM1 P2RX4 PHGDH PLAA PUF60 RHOF RNMT RPL27 SUPT6H TGFB2 TRAPPC8 VAPB

Column: mmc3.xlsx-RPE_biological_process-Unnamed_939
Genes (31): ACSF2 AP1B1 ASS1 CAMK2D CAPZA1 CELF1 DAGLB DBNL DCTD DYNLL1 EPHB3 GALK1 H1-0 HYDIN KRT18 LNPEP LPCAT1 NENF NUP98 POGLUT1 PRMT5 PTK2B RAD21 RPL7 SBF1 SLC27A2 SPR TFRC TPR UQCRB WNT2B

Column: mmc3.xlsx-RPE_biological_process-Unnamed_940
Genes (30): ANP32A ARID1B ASH2L ATP5PB BASP1 CDK5RAP3 DHX9 DUT FOLR1 HK1 HNRNPA0 IGF1R LSM4 LSS MAP4 NUCKS1 PTP4A3 RAD23B REEP6 RHBDD1 RNPEP SERPINA3 SET SFPQ SLC30A1 SPTBN2 SYP THY1 TMEM65 TRA2A

Column: mmc3.xlsx-RPE_biological_process-Unnamed_941
Genes (31): CAND1 CDC73 CFL1 COL14A1 CUX1 DDX18 DVL3 FABP5 FBLN5 GAP43 GFPT1 IGFBP5 IGFBP7 MBP MFGE8 NME1-NME2 NUCKS1 PTPN11 PTPRD RBM15 RPL37A RPL6 SUPT5H SYNE2 SYNGR1 UCHL1 UGDH VTA1 WDR77 XRCC5 YWHAB

Column: mmc3.xlsx-RPE_biological_process-Unnamed_942
Genes (31): ADSS1 AKR7A2 ATP1B1 ATP2B2 BRD4 CFL2 CKAP5 CNP EMG1 EPB41 FLNA GGCX GMFB GPI HTATSF1 IL33 IQGAP1 LMOD1 MACROH2A2 NSFL1C NUDC OLA1 PDK1 PICALM PTN RAD21 RAD23B STT3B TM9SF4 TPR UBE2N

Column: mmc3.xlsx-RPE_biological_process-Unnamed_943
Genes (31): ABI2 ALDH1A1 ATIC BAIAP2 CCN2 CDC73 CELF2 COL11A1 CRYAB CXADR CYP2U1 DIPK2A GPX1 HNRNPA1 HPRT1 MFN2 NDUFS3 NIBAN1 NIBAN2 NME1-NME2 NUP58 PARK7 PLXNA1 RAB5B SLC35F6 SUGP2 TAGLN3 TMCC2 TMEM123 TPM1 UQCRC2

Column: mmc3.xlsx-RPE_biological_process-Unnamed_944
Genes (31): ADH5 AKR7A2 APP CAPG CPPED1 DHX9 F11R G6PD GLO1 GMFB HNRNPAB JAM3 JUP KHSRP MTA1 MYH10 NDUFB10 NSDHL PFKM PKM PLXNA1 PRDX6 RFC5 SARS2 SRSF10 SUDS3 TOR1AIP1 TPR TTR USP9X WDFY2

Column: mmc3.xlsx-RPE_biological_process-Unnamed_945
Genes (31): ANXA2 APEH ATIC BIN1 CAMK2A CDH3 CKB DAG1 EIF2B1 FHL1 G6PD GDA GNAS HDAC1 HPRT1 HSD17B4 MACF1 NIBAN1 NPC1 NUP153 RAB6B RFC1 SHMT2 SNRNP70 SPINT1 TAGLN2 TAGLN3 TIPRL TUBB3 WTAP ZC3HC1

Column: mmc3.xlsx-RPE_biological_process-Unnamed_946
Genes (30): ACTN1 ADAR ALYREF ARID1A BSG C2CD5 CA2 CBX8 CCT2 DDR2 DDX46 DHX9 FOLR1 GPC1 GSTP1 IRF2BPL JUP LIMS1 MAD2L1 MAGI2 MAGT1 NAGK NUP43 PGM2 PLXND1 PPIB SCAI SMARCA1 TTR WDR5

Column: mmc3.xlsx-RPE_biological_process-Unnamed_947
Genes (30): ABCE1 AP2A1 CACYBP CCN2 CPNE1 CRKL DHCR24 EFEMP1 ELN FHL1 GAP43 GPRC5B IPO9 LLGL1 LONP2 LSM14A MTHFD1L PARP4 PARVA PLD1 S100A13 SORCS2 SRC STBD1 SUDS3 TARDBP TRA2B TSC22D4 TUBB4A TXNL4A

Column: mmc3.xlsx-RPE_biological_process-Unnamed_948
Genes (31): ACTN1 ALKBH5 AP2A1 CNP CRB2 CRK DCTN1 HDGF HSP90AA1 HSP90AB1 IMPDH2 KRT80 MACROH2A1 NAE1 NID1 NUDT21 NUP153 NUP205 PFKL PLBD1 POLR2E RPL18 RPL37A S100A6 SERPINB4 TARDBP TCERG1 TCP1 THRAP3 TIPRL TP53BP1

Column: mmc3.xlsx-RPE_biological_process-Unnamed_949
Genes (30): ABCC1 ANGPTL4 CAT CBX3 CCN2 CCT8 CD9 CNTN1 COL5A1 CRMP1 CYP1B1 EFEMP1 EMP3 FUBP3 GPRC5B HNRNPA2B1 JUP MT-ND4 MYOF NPM1 NUP214 PEF1 PLRG1 PPP3CB PSPC1 PTPRK S100A7 U2SURP USO1 YWHAE

Column: mmc3.xlsx-RPE_biological_process-Unnamed_950
Genes (31): ABCA2 APPL1 CRK CUL3 DDX3X F11R FKBP4 FN1 GSTM2 GTF3C5 HIP1 HSPA2 ILF2 LSM14A NUP37 PARK7 PBXIP1 PPP1R9B PRDX2 PSME1 PTPRF RAP2B S100A9 SRP19 SRSF3 TACC1 TIMM44 TRA2A TTC7A XRCC6 ZNF207

Column: mmc3.xlsx-RPE_biological_process-Unnamed_951
Genes (31): ASS1 CLTA CRELD1 CTNNB1 DNM1L ERBIN FKBP1A FMNL2 FUCA2 GCN1 GFM1 HDGF HSPA2 KRT16 MYLK NME1 PIP4K2C PMVK POLR2A PRDM16 PRKCD PTPRF QKI RAD21 RBBP5 RNMT S100A10 SEC61A1 SIN3A SRSF4 SUPT6H

Column: mmc3.xlsx-RPE_biological_process-Unnamed_952
Genes (31): ADAR CD47 CELSR2 CNTNAP1 CPSF2 DLG3 ERO1A H1-0 HNRNPC ITM2C KDM1A KPNB1 KRT8 NRP2 P2RX4 POLR2G PPP3CB PRKCD PRMT5 PRPS1 PTPRK QPCTL RAB38 SLC25A23 SNRPA SNX27 SPCS3 SRRT SUCLG2 WARS1 ZFYVE16

Column: mmc3.xlsx-RPE_biological_process-Unnamed_953
Genes (32): ANGPTL4 ARID1B ATP6V0A1 ATP6V1C2 BASP1 CAMK2B DPP3 ELMO2 FDFT1 GATAD2B HNRNPR JAM2 LTBP3 NES NUDT5 NXN PPIB PPP3CB PPP5C PTGIS RAB38 SEC63 SLC26A11 SMC1A SPTAN1 SRSF5 SYT17 TFRC TGFB1I1 TSN TWF1 WDR1

Column: mmc3.xlsx-RPE_biological_process-Unnamed_954
Genes (32): B4GALT7 COL18A1 DIPK2A EPHB2 EXOSC8 FBLN5 GUK1 HECW1 HNRNPC LONP1 MACROH2A2 MAP4 NAXE NUDT21 PIP POR PRDX2 PRODH PTGIS RAB10 RBM15B RPL30 RTN4 S100A7 SIN3A SMARCE1 SSR1 SUN1 SV2A TGFB1I1 TMED10 VPS54

Column: mmc3.xlsx-RPE_biological_process-Unnamed_955
Genes (32): ABHD14B ADD1 ANKFY1 ATP5PB CPSF7 CUX1 CYRIB DCN DDB1 EIF3B GCN1 INSR LNPK MYO1D NCOR2 NUP88 PBXIP1 PDXK PEPD PKM PSMF1 PTGES3 RAP2A RHBDD1 RING1 S100A9 SIN3A STXBP1 SULT1A1 TGFB2 TNFRSF14 YWHAZ

Column: mmc3.xlsx-RPE_biological_process-Unnamed_956
Genes (32): ADAR ADNP ANP32E ATP6AP1 C3 COL12A1 CSTB DCLK2 ERO1A GTF2I HSPG2 MSN MTDH MVP NIBAN2 NPEPPS NR2C2 PDLIM7 PFKM PLCD1 POLR2G RAB5A RCN1 SLC30A1 SNRPC SRSF10 TIAL1 TMEM175 TRIOBP UBE2Z UBXN6 XRCC5

Column: mmc3.xlsx-RPE_biological_process-Unnamed_957
Genes (33): AARS2 ANXA2 ARID1A ATP2B2 ATP6V1A CAMK2B CAPN1 CDC42EP4 CPZ CYB5R1 DBN1 DDX39B DNASE1L1 ERO1A GLO1 GLRX3 GOLGA4 GPS1 HNRNPDL NCBP1 NDUFA7 NUP54 RFC2 RPL21 SEC22B TFAM TFIP11 TMED10 TWF2 UFL1 VASP VEZF1 WDR33

Column: mmc3.xlsx-RPE_biological_process-Unnamed_958
Genes (32): ABR AKAP12 ANXA2 AZGP1 CACNA2D1 CAST CISD2 DKC1 EML2 FBN1 FLNA GATAD2B HDAC1 HSD17B4 MAGI2 MYH11 MYLK PADI2 PDS5A RBM26 RFC4 RPL26 RRAS SGCD SLC2A3 SPTBN2 SRRM2 TACC1 THOC2 TOP1 TPR YWHAZ

Column: mmc3.xlsx-RPE_biological_process-Unnamed_959
Genes (33): ACTR1A ADNP ALYREF AP2M1 BUB3 C3 CCNA2 CDK11B CKAP5 CPSF1 CRKL DDAH2 DDB1 DHX9 ELAVL1 GFAP HBA1 HECW1 INSR MAGI2 ME1 MTOR NRP2 NUDT4 PDK1 PPP1CA PTBP1 PYGM RAC3 SBDS SCARB2 SRC TMEM106B

Column: mmc3.xlsx-RPE_biological_process-Unnamed_960
Genes (32): BAX COX7A2 CRB2 CRKL DDX41 FASN GLYR1 HINT1 HLA-A HNRNPK HTRA1 IGF2R ILK LSM4 MAGT1 MYH10 NDUFS6 PAFAH1B2 PIN1 PLOD1 POLR2G RPL27 SLC12A7 SLK SMCHD1 STT3A SYMPK TAPT1 THRAP3 UBA1 VTA1 YWHAZ

Column: mmc3.xlsx-RPE_biological_process-Unnamed_961
Genes (32): ADNP ATP1B1 ATP6AP1 CAV1 CLYBL COL4A2 CTR9 CUL1 DDX17 FASN GRPEL1 HNRNPA2B1 HSD17B2 HSPB1 ILK IQGAP2 ITM2C LSM4 LTBP3 MARK2 NME1-NME2 PEF1 PLRG1 SCRIB SHANK2 SLC30A7 SNRPB2 SOSTDC1 THRAP3 TOR1AIP1 UFL1 ZFPL1

Column: mmc3.xlsx-RPE_biological_process-Unnamed_962
Genes (32): ABCD3 ADSS2 AGL CAMK2D CAVIN1 CCN2 CLIC4 DDX17 DDX39B DKC1 DLD FN1 GGCT HNRNPA2B1 LTBP1 MATR3 MYH14 NDUFV2 NXF1 PAFAH1B1 PDS5A PICALM PPP1R10 PRKCB RALY RBM15 SMARCE1 SPCS3 SRP9 SUPT5H TCIRG1 YWHAH

Column: mmc3.xlsx-RPE_biological_process-Unnamed_963
Genes (31): ANK2 BGN CEBPB EFEMP1 EGFR EMG1 EXOSC10 F11R FLNA FN1 GALNT2 GSTO1 HLA-A HMGCL INSR MAOA MPST NCSTN NUP62 PIAS1 PIK3C2A PIP4K2C PPP2R1A PRKCB PRPF40A PSMD5 RPL30 TMED5 TOP1 UROD ZC3H11A

Column: mmc3.xlsx-RPE_biological_process-Unnamed_964
Genes (31): AGAP3 ALCAM ATP6V1B2 CEBPB CHERP CREB1 DCLK2 EPHB2 FBN1 GBP1 GUK1 ILK LMBRD1 MTOR NANS NMNAT1 NOG NUP35 NUP62 OSTF1 PLAA PRKCD PRPF6 RBM15 SFPQ SNAP23 SNRNP70 TAGLN2 UBA2 UBE2V2 WARS1

Column: mmc3.xlsx-RPE_biological_process-Unnamed_965
Genes (30): ADAR ASH2L BAG2 CEND1 DAD1 DNAJC3 FLNA FXR1 ITIH5 IWS1 MACF1 MARCKS NDUFA9 NDUFB9 PARP1 PCBP1 PCDH7 PLAA PPP1CA PPP3CB PSMA7 PTK2B RING1 SBDS SF1 TECR THOP1 TNFRSF14 UBR5 YWHAG

Column: mmc3.xlsx-RPE_biological_process-Unnamed_966
Genes (31): ATP2B1 CAND1 CCT3 CPSF6 DCTN1 EIF4G2 FOXK1 FUBP1 GBP1 HNRNPH1 HSD17B12 HSPG2 IARS2 IDUA LMAN1 MBP MIF PAFAH1B1 PGAM1 POLR2E PTK2B PTPN11 RAB18 RAB33B S100A13 SF3B3 SMCHD1 SOSTDC1 SYNE2 TCOF1 TGFB1I1

Column: mmc3.xlsx-RPE_biological_process-Unnamed_967
Genes (31): ABI2 ACADM AHNAK BRD3 C2CD5 CAMK2A CTNND2 CUL1 CYP1B1 GOT1 KRT1 KRT7 MBP MT-ND4 MTA2 PADI2 PGM1 PIN1 PLAA PPP1R9B PRKCB PTBP1 PTN RNH1 S100A6 SF3A1 SIN3A SMARCC2 STRAP TGFB2 TPM1

Column: mmc3.xlsx-RPE_biological_process-Unnamed_968
Genes (31): AIFM2 BAG2 BCKDK BST2 CST3 CTR9 GNAS GPM6A H1-5 HNRNPA1 HNRNPAB KHSRP MAOB MFAP2 NDUFS1 NUP153 PCBP1 PCMT1 PMPCB PPM1A PSMA7 PTK2B PUF60 RHOF RPL13 S100A7 SCRIB SLMAP SNRPD3 YWHAG ZMYM2

Column: mmc3.xlsx-RPE_biological_process-Unnamed_969
Genes (31): ACTN4 ANK3 APEH ASPSCR1 ATP6AP2 CAMK2A CDC73 CELF1 CHD4 COL4A1 CTNNBL1 EHD1 GLUL GSTP1 KTN1 MAPK1 NFIX OPCML PALM PGAM1 PIAS1 PLPP3 POLR2A PSMA7 S100A9 SETD3 SF3B3 SLC27A2 TMX1 USO1 WDR5

Column: mmc3.xlsx-RPE_biological_process-Unnamed_970
Genes (31): ANK2 AP1S2 AP2A1 CST3 DAAM2 DAD1 EEF2 ENO2 ERO1A GNAS HSP90AB1 IGF1R KIAA1217 LAMA5 MAD2L1 MBP NDUFC2 NUDT16L1 NUP160 PAWR PPIH PRDX6 QKI RCC1L RFLNB S100A10 SFPQ SLC25A1 SLC4A4 SMARCA1 TPR

Column: mmc3.xlsx-RPE_biological_process-Unnamed_971
Genes (31): ANXA5 CAMK2B CGNL1 DDR2 DPP7 EPHB3 FKBP1A FXR1 GDI1 GSTP1 IQSEC1 KHSRP KIRREL1 KRT19 LMAN1 MFGE8 MMP14 MOG NOG NUDT16L1 PCNA PDXP PLPP3 RPL18 RPTOR SFPQ SNX27 SPINT1 SRRT TRIM28 ZC3H11A

Column: mmc3.xlsx-RPE_biological_process-Unnamed_972
Genes (31): ABCC1 ABCE1 AGPAT2 AGRN ALDH1A3 ANXA1 DDT DHCR24 FOXK1 FUS GFPT1 HECW1 IQGAP1 KDM1A KRT17 LIN7A NCCRP1 PARP1 PDLIM5 PLP1 RAD23B RAMAC RPS16 RTCB SEC63 SEMA4B SLC25A4 U2AF2 UFC1 XRCC6 ZCCHC8

Column: mmc3.xlsx-RPE_biological_process-Unnamed_973
Genes (31): BSG CDC5L CHERP CST3 FXR1 GMFB GPD2 IFITM3 KRT1 MAP1B MYH9 MYO1C NCAM2 NUP37 PMPCA PPT1 PRNP PTPRK PYCR2 RBM10 RCC1L RPL13 SNRPA1 SNX12 SV2A TGFB2 TJP1 U2AF2 UQCRC2 XRN2 YWHAZ

Column: mmc3.xlsx-RPE_biological_process-Unnamed_974
Genes (31): ACO1 ASPH ATP5PB DDX3X DNM1L EEF2 EPS15 FARSB H1-10 HLA-A HNRNPAB HSP90AB1 HTATSF1 LGALS3 NAXE NDUFB10 NEXN NPM1 NR2C2 P2RX4 PHF5A PLD1 PPME1 PTGES3 RAD23B RPL13 SF1 SLC30A1 SMARCA4 SUN1 UBE2M

Column: mmc3.xlsx-RPE_biological_process-Unnamed_975
Genes (32): ARFGEF2 ATP6AP1 CELF2 DPYSL2 EPS15 EXOSC2 FABP5 FERMT2 GLUL GMFB GNL3 GSTP1 H1-5 HNRNPDL IPO7 LMOD1 MMP14 NCOR2 NIPBL NPC1 PACSIN1 PARVA PMVK RPA1 RPS8 SIRPA SUPT16H TCOF1 TFRC TRIM28 TWF1 WTAP

Column: mmc3.xlsx-RPE_biological_process-Unnamed_976
Genes (32): COL1A2 COL5A1 CSRP1 CUX1 DAAM2 DNASE1L1 EEF2 EIF4A3 EPPK1 EXOSC6 FASTKD5 FKBP3 FLRT3 GJA1 GLRX3 GNAI1 HCFC1 HNRNPAB HSP90AA1 ILK KDM1A KRT17 OTUB1 RBM39 SERPINF1 SET SPON2 SRP54 SURF4 TMED9 TRIOBP WDR5

Column: mmc3.xlsx-RPE_biological_process-Unnamed_977
Genes (32): ACO1 AGAP3 AP2A1 CBX8 CDC73 COLEC12 DPYSL3 EMILIN1 EPHB3 EXOSC2 FLNA FUS HIP1 KRT2 LAMA2 LCMT1 MAOB MMP14 MSN NUBP1 PYGL RAD21 RIDA RRP12 S100A9 SPTAN1 SRSF5 TFIP11 WASHC4 WTAP YWHAB ZCCHC3

Column: mmc3.xlsx-RPE_biological_process-Unnamed_978
Genes (29): ABCB8 ACTR1A ALDH1A3 ASS1 BNC2 CLPTM1 CORO2A CSRP2 DDX3X DEK EIF5 FLG GBA2 HCFC1 HK1 HNRNPU KIF2A KIRREL1 MACROH2A2 MATN2 MYLK NCOR2 RBM15B RPL18 SNRPA1 TXNL4A UTRN WDR5 YWHAB

Column: mmc3.xlsx-RPE_biological_process-Unnamed_979
Genes (30): ACTA2 AKAP12 APRT CACYBP CFL2 COX7A2 CPM CSPG4 CTNNB1 EDC4 HCFC1 LGALS3 LHPP MTHFD1 NASP NIBAN2 NME1 NRP2 NUP88 PFKL PLAA PSMC5 PTP4A3 SERPINB9 SET SIRPA STXBP1 TAPT1 TRAPPC8 XRCC6

Column: mmc3.xlsx-RPE_biological_process-Unnamed_980
Genes (30): ANKFY1 AP2A1 APEX1 ARID1B ATP6AP2 BUB3 DCLK1 DDR2 EMP3 FKBP1A GLO1 HNRNPD IFI30 MDK MTA1 MYH10 NIBAN2 NUP210 NUP214 NUP93 NXN PPP1R9A PSIP1 PTK2B RNASEK SART1 SEC61A2 SLC30A7 SPTAN1 THY1

Column: mmc3.xlsx-RPE_biological_process-Unnamed_981
Genes (30): ABCD3 ALDH6A1 ANXA2 ATP6V1H CCAR2 CCN2 CPSF2 CSNK1G2 GPI HDAC1 HTRA1 IL33 KDM1A KIRREL1 MARK2 MDK NFIX NUP160 PABPN1 PRKDC PSMC5 RPA1 RTN4 SEC22B SHMT2 SRC TIMM44 UBE2Z UCHL1 YWHAB

Column: mmc3.xlsx-RPE_biological_process-Unnamed_982
Genes (30): ANXA7 BSG ERH GDPD5 GPX1 GPX4 JAM2 JAM3 KHDRBS1 LTBP1 MBP MTOR MYBBP1A NUP93 P2RX4 PDLIM3 PEF1 PI4KA PRDM16 PSME2 PTGR1 RIDA RPL26 RPL4 SCAI TARS2 TMED5 UFC1 UQCRQ XRCC6

Column: mmc3.xlsx-RPE_biological_process-Unnamed_983
Genes (30): AHNAK2 CCAR2 CCT2 CELSR2 CXADR F11R GSS HNRNPC HSP90AA1 KHSRP KRAS LMBRD1 MACF1 MAGI2 MYO7A NUCB1 NUP214 NUP58 PCNA PDS5B PREP RBM14 RFC5 RPL27 SGCD SRC SRSF3 TSPAN6 UBAC2 VPS4A

Column: mmc3.xlsx-RPE_biological_process-Unnamed_984
Genes (30): AGRN APP ATP6V1C2 CAMK2A CAV1 CD46 CRB2 CRK CRKL CTBP2 DCLK1 DCTN1 DDX23 FHL2 GSTM3 IGSF8 MACROH2A2 MYO1C NCOR2 NUP62 PLXNB2 PSMA7 PYGB SF3B1 SMPD4 SRSF4 SRSF5 TFRC UFL1 YWHAQ

Column: mmc3.xlsx-RPE_biological_process-Unnamed_985
Genes (30): AHNAK2 ANXA6 ASPH CSNK1G2 CSPG4 CST3 CSTF1 CUX1 DNAJC3 FHL2 GMPR2 HIP1 ILF2 ITGA6 KRT2 LONP2 PAK2 PEF1 PGAM1 PHGDH RAB14 RAB33A RFC1 SRR STMN1 STXBP1 TAGLN2 TRIOBP TUBA1A VPS54

Column: mmc3.xlsx-RPE_biological_process-Unnamed_986
Genes (30): ACSL4 ALDH5A1 ATP6V1G1 CTR9 CTSZ DSC1 DSP GSTO1 HNRNPA2B1 HNRNPD KRAS LNPK MSN NIBAN2 NME1 NUP205 PARP4 PDCD6IP PGM1 PPME1 PTPRK RBM15B RBM4 RER1 RPL4 SRSF3 TFIP11 TFRC TPRN UBXN6

Column: mmc3.xlsx-RPE_biological_process-Unnamed_987
Genes (30): AHCY ATP5PB CLU CREB1 CTNNBL1 CUX1 ELAVL1 FN1 GATAD2A GNAS GSTM3 GTF2I ITGA6 LCMT1 MAB21L1 NES PGK1 PPL PRKDC RAB18 RAB5A RBM14 RDH5 ROMO1 RTN4 SLC25A23 SRSF4 STXBP2 TP53BP1 VBP1

Column: mmc3.xlsx-RPE_biological_process-Unnamed_988
Genes (30): ALKBH5 ASH2L ATP6V1A CCT8 CREB1 CSPG4 DLG3 DYNC1LI2 EIF3B GDPD5 GLO1 IDH3G IGF2BP2 INPP5K KHDRBS1 KRT16 KRT6A LAMB2 MDK MSN NAT10 NAXE NOS1AP PLPP3 PPP1R9B PRPF8 SLK SNX30 SYT17 TLN1

Column: mmc3.xlsx-RPE_biological_process-Unnamed_989
Genes (30): CAB39 CD46 CD47 CISD2 CLIC4 DVL3 EHD1 FLNA FMNL2 GATAD2A HDAC1 HNRNPR HSP90AB1 IDH1 LAMB2 LAMC1 LTBP1 MYRIP PBXIP1 PSME1 PSMF1 PTPN11 RABGGTA RHOBTB3 RPL26 SERPINA1 SORBS2 STS UBE2Z USP39

Column: mmc3.xlsx-RPE_biological_process-Unnamed_990
Genes (30): ABCD1 ADAR BAIAP2 CAB39 CCNA2 CLTC COL11A1 DDX42 DPP7 EIF3B EMILIN1 EPHB2 EXOSC8 FHL2 HMGCL HNRNPD MATR3 MFRP MRAS MRPS9 MTDH PARP1 PTN SCAI SEH1L SLC25A12 SLC2A1 TNFRSF14 TRAPPC1 TSFM

Column: mmc3.xlsx-RPE_biological_process-Unnamed_991
Genes (29): AGPAT2 ATP2B1 CDC42EP4 COX5B DDX3X FDXR GOT1 HNRNPH1 HSPA4 HSPG2 IDH1 KPNB1 MTOR NDUFS6 PAK2 PALM PLA2G15 PRKDC PTPRA RBM4 RHBDD1 RING1 RPL27 S100A6 SRC TGFB2 UBE2Z UGGT1 USP9X

Column: mmc3.xlsx-RPE_biological_process-Unnamed_992
Genes (30): ATP2B1 BIN1 BNC2 CDIPT CRB2 DAB2IP DCAF1 ELMO2 EPB41L2 FKBP1A GALK1 HSPG2 HVCN1 IQGAP2 ITGA6 KHDRBS1 LMBRD1 MATR3 MRPS9 NENF PMPCA S100A7 SH3GLB1 SMC3 SPINT1 TAP2 TMED10 TOLLIP TRA2B XRCC5

Column: mmc3.xlsx-RPE_biological_process-Unnamed_993
Genes (29): ALDH1L2 ATAD1 CACNA2D1 CASP14 CLU CREB1 CTBP1 CTBS CTSH EFTUD2 EPS15 GGCT GPS1 HYOU1 ILF2 INSR KDM1A KRT77 LSM4 MYEF2 NCBP1 NUCKS1 PDS5B PTPRD S100A9 SRSF4 SULF1 TOP1 VAPB

Column: mmc3.xlsx-RPE_biological_process-Unnamed_994
Genes (28): ARFGEF2 BAG2 CAV1 CD46 CTR9 DBNL EGFR EXOSC4 FERMT2 FLG GDI1 IGF2BP3 IL33 LMOD1 MTOR PADI2 PPP2CB PTBP1 RFC4 SDCBP SLC25A12 SMPDL3B SNRNP200 SNX12 SUPT5H TRIOBP TWF2 VMA12

Column: mmc3.xlsx-RPE_biological_process-Unnamed_995
Genes (29): ACADM ANP32A AP2B1 ATP6V1B2 CAMK2D CDC73 CLIC1 DBN1 DLG3 EMG1 EPB41L3 FASTKD4 HNRNPA3 HNRNPK HTRA1 IGF2R NUP98 PAF1 PLXND1 QKI RBM47 SEMA4B SMC3 SRP9 STRAP SURF4 TFIP11 THBS1 TSFM

Column: mmc3.xlsx-RPE_biological_process-Unnamed_996
Genes (30): ACSL4 ADAM10 ANK2 AP2M1 CLIC4 CPNE1 DCAF1 DPYSL3 HLA-C HNRNPA0 HNRNPL ILF2 NDUFB9 NOS1AP P4HA2 PACSIN1 PAK2 PARK7 PDK1 PPP1R10 PPT1 PSMA7 SEC63 SMARCA4 SPTAN1 SRSF1 STX8 SUGP2 TPR YWHAQ

Column: mmc3.xlsx-RPE_biological_process-Unnamed_997
Genes (30): ANXA1 ANXA11 BAX CD47 CTR9 DVL3 GDI1 GLS HNRNPR HSD17B12 IGF2BP2 MAOA MARK2 NIBAN1 PGAM1 PPP1R10 PREB PRELP PRKCB RTN4IP1 SARS2 SERPINA3 SERPINB6 SF3A2 SFPQ SLC4A2 SMARCA4 TOLLIP UGGT1 YWHAB

Column: mmc3.xlsx-RPE_biological_process-Unnamed_998
Genes (30): ABCA2 ANXA1 ARL3 ASH2L CAPN2 CD9 CLU CPSF1 DAB2IP EPHB2 EXOSC10 GFPT1 GYS1 HLA-B MACROH2A2 MTA2 NME1-NME2 NUCB1 PARP1 PGM1 POR QKI SEMA4B SGTA SNRNP70 TIAL1 TOP2B UBE2N UTRN YWHAG

Column: mmc3.xlsx-RPE_biological_process-Unnamed_999
Genes (30): CLSTN1 CTNNB1 DHX9 GPM6A GSK3A KRT18 LAMA2 LTBP1 LYZ NAGK NMNAT1 NOS1AP NRF1 NTM NUP35 PLPP3 PPT1 PRPF3 PTPN11 RAB33B RAD23B RAP2B RING1 STXBP1 SULF1 TGFB2 UFL1 USP9X WASHC4 ZMYND8

Column: mmc3.xlsx-RPE_biological_process-Unnamed_1000
Genes (29): ANK3 ARID1B ASPSCR1 BIN1 CACYBP CCT3 CD47 DHCR24 FTL GMFB HNRNPF HSD17B4 HSPG2 LAMB1 LIPG MTHFD1L NENF NFIC NIBAN2 PHGDH PICALM PKP4 POGLUT3 PTN SF1 SMARCA4 SSB SUPT6H THBS1

Column: mmc3.xlsx-RPE_biological_process-Unnamed_1001
Genes (29): ABI2 ACTL6A ADAM10 ATP1B1 DPP7 EXOSC4 FBLN5 G6PD HNRNPA1 IK MYEF2 NAMPT NCBP1 NDUFC2 NUCKS1 PARP1 PDK2 PEBP1 POLR2E PRMT5 RPL31 RRBP1 SRC TCOF1 TPM1 U2AF2 UBE2L3 WNT2B XRCC5

Column: mmc3.xlsx-RPE_biological_process-Unnamed_1002
Genes (29): AHNAK APEH ATP5PB BASP1 C4A CDC73 CGNL1 CSTF3 CYP1B1 DDR2 DPM1 DYNLL1 EXOSC6 LMNB1 MAVS MRTO4 PALM PEF1 PLOD3 PLXND1 RBM4 RPL13 RTCA SLC3A2 SORCS2 STIP1 TAGLN3 TGFB2 TPM4

Column: mmc3.xlsx-RPE_biological_process-Unnamed_1003
Genes (30): AEBP1 ALDH3A2 AP2A1 CCN2 CKAP4 CPNE1 FBN2 FKBP4 GLUL JUP MAD2L1 MAOB NDRG1 NENF NME1-NME2 NUP98 PADI2 PCYOX1 PMPCA PPIG PPP1R9B PRDX6 RBM15 SGCE SLC25A4 SRSF3 TOP2B TPR UBE2K UGDH

Column: mmc3.xlsx-RPE_biological_process-Unnamed_1004
Genes (30): ABCE1 ACTN1 ANXA2 APRT ATP6AP2 CREB1 DDAH2 DIPK2A EEF2 ERBIN FLNA FUCA2 HNRNPA0 LAMA2 NAE1 NFIC NIBAN1 NUCKS1 PFDN2 PICALM POLR2A PPP1R9A PSMA6 SARDH SPINT1 SRSF4 SUPT4H1 TCP1 TJP1 WBP11

Column: mmc3.xlsx-RPE_biological_process-Unnamed_1005
Genes (30): ACTA2 ATP6AP2 CDC73 CDKN2AIP CMPK1 COL11A1 CPD DHX9 EFEMP1 F11R FARSB FUBP3 GPX1 GPX4 HLA-B HNRNPK LYZ MMP14 MYOF NCCRP1 NDUFS4 NUP160 PKM PLXNA1 QPCTL RAB14 SRRT TARS1 UBE2N VPS13C

Column: mmc3.xlsx-RPE_biological_process-Unnamed_1006
Genes (30): ATP6V1G1 CACYBP CCDC47 CLTB CNN3 G6PD GTF3C4 HDGF HMGA1 IPO5 LAMB2 MAGI2 MAP1B NDRG1 NIPBL NUP160 OPLAH PCNA PEBP1 PLD1 PLXNB2 PPP1R10 PPP5C SHMT1 TPR TUBB3 USP9X WDR1 XRCC6 ZNF207

Column: mmc3.xlsx-RPE_biological_process-Unnamed_1007
Genes (30): ACO1 AGRN ANXA1 ARID1A ASS1 ATP6V1H B4GALT7 CRKL DDX5 DSG2 GJA1 GNAI1 HSPA2 HYDIN ILF3 MAP2K4 MPP2 NES NIBAN1 NPM1 NSDHL NUP133 PPP1R9A PTGES3 RAP2B RBM17 ROMO1 SLC23A2 SNRNP200 TIPRL

Column: mmc3.xlsx-RPE_biological_process-Unnamed_1008
Genes (30): ANXA6 ASPH COL1A2 CYRIB DCAF1 DCN DDR2 DHX9 DPYSL2 DPYSL3 DUSP3 ERLIN1 EXOSC10 FKBP10 FOLR1 GNAS LLGL1 MYO1C NDRG1 NUBP1 PCSK6 PRKCD PRNP PRPS1 S100A13 SNX30 SUPT6H TBL1XR1 THOC1 UBE2K

Column: mmc3.xlsx-RPE_biological_process-Unnamed_1009
Genes (30): ALDOC ASPH BANF1 CACYBP CCN2 CLIC4 CPNE1 DHX30 FN1 GAP43 HHATL HNRNPU IMPDH2 IPO7 MBD3 NR2C2 PLCD1 PPCS PPP3CB PPT1 PRMT5 PSMA6 PSPC1 PTPRF RAD21 RCN1 S100A6 SMARCA1 USP14 XRN2

Column: mmc3.xlsx-RPE_biological_process-Unnamed_1010
Genes (30): ABCA2 ATP1B1 BASP1 CNP COL14A1 CRMP1 DHCR24 DSP EPN1 GYS1 HDAC2 HDGF HMGCL HNRNPDL IPO7 MAN2A1 MAN2B1 MANBA NMNAT1 P2RX4 PPP1R9A PSMC5 RFC2 S100A7 SPTAN1 STXBP2 TGFB1I1 TRAPPC8 VAC14 WARS1

Column: mmc3.xlsx-RPE_biological_process-Unnamed_1011
Genes (30): ATOX1 CFL2 CTNNB1 DIPK2A FASTKD5 FUBP3 GPX1 HSP90AB1 HSPG2 INPP5K NUP93 PDGFRB PTPRK RBM26 RHOBTB3 S100A9 SF1 SIN3A SLC2A3 SMARCA4 SYT17 TACC1 TAGLN3 TBL1XR1 TFRC THOC1 THY1 TIPRL WFS1 YWHAB

Column: mmc3.xlsx-RPE_biological_process-Unnamed_1012
Genes (30): AGPAT2 AK1 ARID1A COL18A1 CPSF1 CRELD1 CTSC DDR2 EIF2B1 EMILIN1 EPN1 GDI2 H1-0 HACD3 HEPH HPRT1 JUP KRT2 MAOB MSN MVP PBXIP1 PLXNB2 PYGM S100A10 SF3B2 TAP2 TSPAN14 UCHL1 USP14

Column: mmc3.xlsx-RPE_biological_process-Unnamed_1013
Genes (30): AARS1 ADAR ARID1B BNC2 C4A CCN2 CERS1 CHCHD2 COL5A1 DHCR7 FHL1 GPX1 HTRA1 ITM2C JAM3 LIG3 LOXL1 MAP2K4 MOCS1 MOSPD2 NCBP1 PDLIM3 PLOD1 PRPF19 RAB5B RPL4 SLC2A1 SPTBN2 SUPT6H TACC1

Column: mmc3.xlsx-RPE_biological_process-Unnamed_1014
Genes (29): ACTN1 ATAD3A CAST CFL1 CTBP2 CXADR F11R FAF2 FBLN5 GATAD2B GTF3C5 MYLK NDUFB8 OXCT1 PADI2 PDGFRB PDHX PLXNB2 PPA1 PRMT5 PSIP1 RPLP2 SERPINB9 SMC1A STMN1 TBCD TIAL1 TOP2B TRA2B

Column: mmc3.xlsx-RPE_biological_process-Unnamed_1015
Genes (29): APP ASS1 ATP8A1 CCT2 CROCC CRYAB CSPG4 EFEMP1 EPB41 GLYR1 HACD3 HDGF HECW1 HSD17B2 LTBP2 MAP2K4 MBD3 NFIC NRP2 PCNA PGK1 PSIP1 S100A7 SART3 SMARCE1 SORBS2 UFL1 UGDH VAPB

Column: mmc3.xlsx-RPE_biological_process-Unnamed_1016
Genes (30): ACTL6A CLIC1 COL4A2 DKC1 DLD EIF2B1 ELOB FARSA FKBP4 GLO1 IL33 ITM2C KRT80 LONP2 LOXL1 LTA4H MYO1D NUDT21 NUP58 PDLIM7 PDS5B PGAM5 PRNP PRPS1 PTPRK S100A9 SLC35F6 SRPRB STMN1 YWHAZ

Column: mmc3.xlsx-RPE_biological_process-Unnamed_1017
Genes (30): ADNP ARFGAP1 ASPH CHERP COTL1 CPPED1 CRK ERLIN1 FAF2 FUCA2 GSPT1 GSTO1 HLA-C LONP1 MYBBP1A NPEPPS NUP107 NUP205 PBXIP1 PFKM PLS3 PPP2R1A PPP3CB PSMD5 PTK7 SLC2A1 SMARCE1 SPTAN1 TIAL1 YARS1

Column: mmc3.xlsx-RPE_biological_process-Unnamed_1018
Genes (30): ADAR ANXA2 ANXA7 CAMSAP3 CAND1 COL12A1 CPZ DDX39B EXOSC6 GOLGA4 HDAC1 KRR1 MBD3 MLYCD MYO1D NANS NUP58 PAK1IP1 PARK7 PPP1R10 QPCTL RBM25 RPLP2 SLK TOLLIP TTC7A TUBA1A UFL1 VBP1 YWHAQ

Column: mmc3.xlsx-RPE_biological_process-Unnamed_1019
Genes (30): ANXA1 ATP6AP1 CCT8 CRAT DAG1 DKC1 GAPDH GATAD2B HMGA1 IGF2R ILK IPO7 MACROH2A2 MAGI2 MTOR NDUFA7 PGM2 POR PPP2R1A PPP5C RCOR3 SCPEP1 SLC12A2 SMC1A SRC TECR TGFB1I1 TRA2B WDR33 YWHAQ

Column: mmc3.xlsx-RPE_biological_process-Unnamed_1020
Genes (30): B4GALT7 CLSTN1 CLU CRKL DBNL DDX17 ELOB FBN1 FLNB FMNL2 GNAO1 HNRNPM IGF2BP2 INPP5K KRT16 KRT6A MACF1 MIF PEF1 PLXNB3 PRPF31 RBM15 RFC1 S100A7 SCRIB SIN3A SLK STXBP1 UBE2L3 USP5

Column: mmc3.xlsx-RPE_biological_process-Unnamed_1021
Genes (30): ADO ANK2 ATP1A3 ATP6AP1 CD9 DCN DDB1 EMILIN1 ERO1A FBN1 FLNA FTL ITIH5 MLYCD MRAS NIBAN2 PARP4 PDK2 PPP1CA PPP2R1A PPP2R5D RAB2A RPL6 S100A9 SERPINA1 SF3A1 SMC3 SRSF9 THRAP3 TLN1
